Paper: PMC9550765
Gene lists read by software from the paper's tables and supplementary files (Rummagene). Names were converted to human gene symbols, whatever the organism studied; row order is not kept.

Column: 41467_2022_Article_33555.nxml--Unnamed_0
Caption: the sunitinib treatment arm dataset only, we identified a GES signature that consists of **1**  Genes included in STRAC11, STRAC13, and STRAC14STRAC13 and STRAC11STRAC13ATG14FPR2SPIN3ZNF415THEM4TXNIPADHFE1UFSP1ZKSCAN7BIRC7HIST2H3ASTRAC11PRKAB1MROH8SLPITDO2SNX29SLC16A1MERTKARRDC1STEAP1STRAC14TMEM220TOMM40NDUFS6NEBZNF727IRF6ZNF483ACHELIPCRAB3IL1SAMD15MTMR8PKP1
Genes (33): ACHE, ADHFE1, ARRDC1, ATG14, BIRC7, FPR2, H3C15, IRF6, LIPC, MERTK, MROH8, MTMR8, NDUFS6, NEB, PKP1, PRKAB1, RAB3IL1, SAMD15, SLC16A1, SLPI, SNX29, SPIN3, STEAP1, TDO2, THEM4, TMEM220, TOMM40, TXNIP, UFSP1, ZKSCAN7, ZNF415, ZNF483, ZNF727
